Gene lists read by software from the paper's tables and supplementary files (Rummagene). Names were converted to human gene symbols, whatever the organism studied; row order is not kept.

Genes (21): ASIC1, ASIC4, CACNA1B, CHRNE, KCNA1, KCNA5, KCNJ2, KCNJ8, KCNK2, KCNMA1, KCNMB1, KCNMB2, KCNQ3, KCNQ5, NALF1, PIEZO2, SCNN1A, TMC5, TMC6, TRPM3, TRPV4
Column: ijms-24-10961.pdf-2-Gene; ijms-24-10961.pdf-3-Gene

Genes (15): ASIC3, CFTR, CHRNE, KCNJ11, KCNJ4, KCNJ5, KCNQ4, KCNQ5, LRRC8A, PKD1, SCN9A, TMC5, TMEM120A, TMEM63B, TRPC6
Column: ijms-24-10961.pdf-4-Gene

Genes (10): CACNA1B, CHRNE, KCNA5, KCNMA1, NALF1, PIEZO2, SCNN1A, TMC5, TRPM3, TRPV4
Column: ijms-24-10961.pdf-7-Unnamed_1

Paper: PMC10342068
